Paper: PMC12825052
Source: Rummagene, which extracts columns of genes from supplementary tables. Genes are given as human symbols even where the study used another organism, and not in the table's order.

Column: Data_Sheet_1.PDF-0-Target
Genes (6): HPRT1, IL17A, IL18, IL2, IL23A, IL4
